Gene lists read by software from the paper's tables and supplementary files (Rummagene). Names were converted to human gene symbols, whatever the organism studied; row order is not kept.

Genes (1582): S100A9, FOLR3, POM121, APOB, NANOS3, RAB3B, CRACR2A, PLA2G1B, C1QA, CLNS1A, TRIM37, PFKM, ZNF385A, HSD17B4, ABCD2, BRD1, UNG, MRPS18A, JAM3, SPACA3, FGA, HSD17B12, CACNG7, DUSP6, CCNE1, ELANE, TERT, NFKBIB, TENM1, DUSP22, LIMD1, CD163L1, SP3, ANAPC10, SLC26A4, RRM2, H1-2, NHERF1, TAF6, ITPR3, CDKN1A, H2BC9, HYAL1, ID1, SLC1A1, GIPC1, SLA2, TXNIP, NMUR1, HDAC2, VNN1, PCID2, DAO, SLC6A4, DLGAP5, REV3L, SLC9A4, ISG20, ASAP2, RRAGA, RPL39, LARGE1, CFH, MDFI, COMT, DOC2B, APBB1, ST13, ATP5F1E, IRAK4, DHRS4, RIMBP2, NRXN1, PGRMC2, SPTLC3, CA11, SFRP1, MSH6, ARRB1, MAP3K2, TRPM4, EIF1AY, MAOA, MGARP, MYOD1, KLB, NRL, NPNT, IRF2, CCNH, GALNT1, BAD, GLA, FGFBP3, AURKC, SERPINH1, RBM4, PCCB, HACD3, RPS6KA2, LONRF1, LEPR, PAXBP1, CTNNB1, RIPPLY2, TNFRSF10B, MT3, GPC3, SLC16A6, CEP170, GRIA4, TACR1, SYNE1, TXNDC2, CCR8, UNC13C, CBX3, ALOX15, KIT, LGR4, ITGA1, SRF, OPN1LW, APOBEC3A, PDE7A, H4C7, MTHFD1L, AMBP, CDK1, AVIL, APOC2, PDE4D, IFNA4, GPR26, ACHE, GLI3, H3C7, FZD1, KIF13B, GLCE, PRSS21, ANGPT1, IL17RA, KCNMB4, DMC1, CDK8, CDC42, SALL4, BAK1, RIN1, NCF1, TMOD4, AP1S3, MEN1, NDST1, UGT1A8, GUCY1A1, ICA1, NMT2, TP73, EGLN3, RPA4, FYN, RRAD, CEACAM5, TNFAIP3, GALNT15, NEO1, TGFBRAP1, CRHR1, ARK2C, CRYZ, PSMA5, TPR, TCF7L2, NPR2, PLSCR3, CCAR2, PLA2G4F, BMP10, SLC38A9, TRIM32, EP300, MMP20, CTR9, MAPT, TRIM28, E2F2, ABHD5, ETS1, KANSL1, PIP5K1A, ENAH, TSFM, FGF17, KLHL40, GNA13, PRKAR2B, STX19, SPTBN2, COP1, CAPN2, FOLR1, CDK5R2, RGS4, GHRL, F2RL1, TKT, ADCY9, OGDH, NDUFC1, UBE2N, H3C8, AP3S1, IPO5, TRPV6, CAT, KCNG3, ITGB1, ALB, ACVR1C, MYO1A, VAMP1, NDEL1, POLD1, CNIH1, SIX1, S100P, RBPJL, TENM2, P4HB, TLR2, COL11A1, MAD2L2, TNFSF4, TACR3, FGR, IL25, EIF4G2, TCF3, COL3A1, PPP2R5B, RAMP2, IGF2, CTSS, EPB41L4B, IDH3A, TRIOBP, ENTPD5, FOXM1, BRF1, MTNR1A, IGL, IL10RB, GGACT, RALGDS, TBC1D1, EIF4A3, RPS26, PRKD1, SLC7A14, SIX4, ZC3H12A, KCNS2, MECOM, ZNF713, ATP8A2, ARRB2, CSF3, SRSF12, GFI1, SULT1E1, SUN5, LHCGR, RND2, DAB1, PPIB, CCL13, FKBP1A, ADRA2C, ERLIN1, SPART, CCNL2, H1-0, OVOL1, WNT5A, POLR2C, ENTPD4, CYP19A1, CPOX, NDUFB4, NFYB, E2F8, TGFBR1, MRPS7, PSRC1, MPIG6B, NAPEPLD, LRRTM1, MAFG, BFAR, ABL1, NUP133, LIMA1, SMAD7, UCN, RPS3, CLN3, ENO1, NPTN, PKD2, WFS1, CKMT1B, ATP6V1A, OPRM1, ATP1A3, INHBE, CSK, MSH2, PRDX5, MICAL1, HEXIM2, KRTAP4-8, NR1H2, ANGPT2, TPM1, IL4I1, DOCK4, TBC1D13, TXNL4A, BLOC1S4, MCM10, SELP, AHI1, TSPY4, FAF2, SCARB1, ITM2B, LRPAP1, RASL11A, STXBP1, NTSR1, GC, UVSSA, TPD52, FUNDC2, TOP2A, GAA, SNW1, CALCA, CDC14B, RBMY1E, ARHGEF2, S100B, SRC, ARHGAP44, IFNB1, PGM2, CD3E, NUP54, SEMA7A, AHSP, TRAPPC2, MC3R, FBXL2, POLR2E, KAZN, RAB23, CASP1, STRA8, H3-4, LEF1, DMTN, OR2A4, ITPR1, KIFC3, FZD2, HAX1, PI4K2A, GYG2, NPHP1, OVCA2, PTEN, GYS1, HCN1, ARHGEF1, RASA3, RAC1, ANXA1, ACAA2, CCL27, NUP85, GPT, PQBP1, ASCL1, SPARC, EMC3, UBE2I, CA4, PLA2G4B, CLOCK, CENPT, SMAD4, PRKCB, TCN1, DLAT, CETN2, ACVR2A, SH3YL1, WNT8A, NAA16, CFTR, KLHDC3, MYH6, PROX1, NMU, MRPL43, ITGB4, CREBBP, PPARGC1A, BCL6, PDGFB, MSH5, CMKLR1, TGFB2, DAXX, NEURL4, PPARGC1B, MCHR1, USP30, CACNA1C, PDE5A, PLD1, AKAP6, KCNAB1, PRKCG, RNF20, ERCC4, KCNE2, PC, VAMP3, CXADR, PSMF1, PRKCI, GCLC, GAP43, NEDD4, IRAK1, ZDHHC11, CPT1C, CTSZ, SLC6A20, DVL3, CCL3, CDT1, ATP2B4, CALR, PALMD, TNFRSF1B, COQ7, NUP210, NECTIN2, PBLD, PIGV, PTPRC, HSPA1A, ANGPTL8, EIF2AK4, HS3ST3B1, IL12A, MAG, CAV1, ARIH2, NGF, SYT4, CAMK4, WFDC10A, RPS27A, MIOX, ITGA8, NEUROD4, GNAQ, GHRHR, FOXO3, COX19, ACVRL1, KIF5C, DDIT3, NUP153, TET2, PSMD3, TLR1, NUP188, SKA2, RTN4RL1, ANO5, SYNDIG1, HASPIN, KL, RHOB, RP2, CLIC4, CACNA1G, RPA1, OR4F15, CCDC85C, COXFA4, OR6C4, FSHB, HEATR9, LEP, SPRY1, SHH, DMD, GABRG3, CACNG2, AICDA, ASPN, OCA2, AVP, YAP1, ALYREF, TRIB2, SLC7A11, DDC, EIF3J, DOT1L, SLC13A2, CCR6, CCNY, DNMT3B, HSD11B2, HLA-DOB, UBC, C15orf62, KEAP1, PTGS2, SLC13A5, EPOR, SDC1, IL23A, DCTN6, GAD2, EREG, NOS1AP, NRG2, NLRP3, PON1, ORC6, IL20, BRAT1, BARHL2, EXOC6, CMPK1, SLIT2, FOXJ1, NOS2, ZP4, HLA-G, NCOA4, BAP1, NCK2, APOBEC3F, ITGA4, MAN2B2, PSMA8, RGS1, RPS10, KLHL41, RAPGEF3, RINT1, ATP1A4, PCLO, TUT1, GLI1, ADCYAP1, NDRG1, ACE2, HRG, TPCN1, TFIP11, CFAP54, PPP1CA, CRB2, ACAD8, STYK1, PKD2L1, OR8B12, PKN2, PCYT1B, GNAL, DYRK2, MYO5A, ERN2, RBPJ, SPAG1, PIP5KL1, SEMA3C, CPT1A, SHC2, APBA1, GTF2H3, IGSF6, IL4R, PALS1, CLCA2, HNMT, GPR68, P2RX1, UAP1L1, ANKRD17, MYO6, NAMPT, PAXIP1, ATP12A, ESPN, MXD1, HCN3, CARMIL2, ID4, ALCAM, FZD5, PRKCH, PSME3, CEP72, MUC1, CDC73, JUP, CD300LG, CRYBA2, ANAPC16, IQCF1, DBNL, AURKA, TRPV3, P2RX5, FZD3, TRAPPC10, SCGB1A1, PLCB1, CKS1B, RAF1, RPP14, BBS1, GALNTL5, ITPK1, GAL, MGLL, GTF2I, PAICS, ABCA1, ATP6V0D1, SFTPA2, SHANK3, H3C3, PLEK, ALOX12, GGT1, PIWIL3, BAMBI, PYCR3, SCGB3A1, RACK1, UQCR11, MAPK3, IRF1, ASF1A, GSK3B, SLFN14, CDK5, ERCC2, BUB1B, TRIM27, AKR1C2, CLASP1, ADRA2A, TPCN2, USP34, MMP19, LAMB2, LYN, PSMA2, ECPAS, PLEKHA8, CUL7, KPNA3, ATP6V1B2, NUDT19, HAS2, CCR2, SLC26A9, STAT5B, ADD2, ZAP70, ACADSB, VGF, IL1R1, BHMT2, TRIO, PDCD10, NT5E, USH1G, EIF3A, PTK2B, PRKD2, PGAM5, NFYA, KIF1B, ESR2, CENPK, SLC8A1, MRPL55, CIB1, CD93, BTNL8, PPFIA1, CCR5, TEX15, PPP1CC, RNF144A, JAK2, SYCP2, CYP11B1, B4GALNT1, SSB, OPRK1, POLR3G, CDKN1C, ID3, ACADL, CITED2, UBE2E2, ATP6V0A1, ARID5B, CXCL12, APRT, RAD9A, TLR9, ATP4B, DISC1, BCAP31, ZRANB1, LAMP1, DENND2D, MICA, GPLD1, NANOG, KCNB1, CCN2, LPCAT2, TOMM70, BMAL1, MYO7A, MTM1, FGF1, MAD2L1BP, ORC5, H2AC18, PAFAH1B1, IL6, TIMM13, ACTN2, PPP1R12A, OXTR, PAK1, CXCR4, GABRA5, GRM1, STC2, HOXA5, ANAPC2, KCNG2, MRGBP, MAP4K4, MADD, GPD1, NFKBIA, GADD45A, FLVCR1, EIF3C, NCAN, PLAAT3, VKORC1L1, FBN2, CLDN23, FKBP1B, TBX3, CHD4, JMJD6, CHST11, FEV, ADCY4, NCKAP1L, UBA52, RYR2, CORO6, CRISP1, CTDSPL2, SDC4, PRDX6, CHCHD10, SCG3, CYP2U1, IL23R, KCNJ2, SCG5, LONP2, F2, COL7A1, SGO1, PDIA6, AKAP17A, CD9, GRB2, RPL39L, ACSS2, NUP43, SGMS1, LTBP2, KLHL9, FKBP4, PINK1, ENG, MAPK11, XDH, MYADM, PSMA1, SPN, PPP2R3B, DROSHA, SUFU, ARF4, SERPINB9, PGLS, PIK3CD, IL5, ITGAV, CELSR2, CREB3, TOMM40L, H3C4, UHMK1, RFX6, PTGER3, GAS2L1, CACNA1F, CENPN, NLK, MATN2, CDC20, CTBP1, DNM3, FGG, IRF4, PPP1R15A, UTP14C, GGTLC2, CENPW, TSC2, PARD3, DDX1, ISY1, NRG1, SLC36A4, PRKCA, MARVELD3, IFT140, TGFBR2, SLC29A2, PTAFR, DEGS1, SAE1, HAUS8, KDM4D, DNAJA3, GAS6, GOLGA7, VDAC1, CCR3, PSMD1, TNFRSF12A, CDHR5, PSMA3, ALKBH5, ROR2, NDUFS8, TWIST1, MAPK9, CDKN2D, HEXIM1, THEMIS2, TRPV1, ACKR1, RPS6, UHRF2, PKD1L3, NQO2, CACNA2D3, IDH1, STAG2, CASC3, NAB2, CLDN15, AJAP1, COQ5, SDHB, SWSAP1, DOCK10, PPEF1, SULF1, ITGA2B, CTDNEP1, BDKRB1, LMOD2, RPS19, CDH2, PNPLA6, GDF11, ANXA2, MAP6, NFKB1, BAG6, BFSP1, SORBS2, PMEPA1, PRKDC, AGT, RNF145, TRIM59, LARGE2, FBP1, NAA11, NFIC, ANGPTL4, SNX17, DPYSL3, RB1, MSRB1, ALG11, GPER1, FRZB, CLDN1, CDK4, WT1, ADSS2, EZH2, DOK2, RBM15, G6PD, CASP9, ACSL4, GLP1R, COX6A1, ATP9A, ARHGAP19, MLH3, GOLGA2, POLR2I, PRKCD, CUL3, GLB1, DMPK, PLPP3, B4GALT4, GIMAP5, CHRNB2, CCR10, PTGER4, COXFA4L2, ESR1, HMGB1, GCSH, SASH3, TFDP2, RAPGEF1, UQCC3, SNCG, DPYSL2, EAF2, ESRRG, MED12, GRPR, ERRFI1, MCMBP, SLAMF1, ARHGEF28, GH2, ZNF207, OR52N1, CRH, KRT71, AGO2, MAPKAPK3, SCN5A, GRIA3, PRKCZ, CPLANE1, HBG1, LIF, CATSPERE, GPX3, MND1, GSN, PYGO2, NR1D1, SPAG9, PSEN2, CPEB1, ITGA2, PRMT1, S100A8, TNK2, RPS8, RPS12, TRPC3, SOCS7, BAG4, ABCB9, SLC4A9, ERBB2, SERPINE1, CTSK, HRC, MARK2, UMPS, RBM22, MAPKAPK2, NEK2, DHCR24, CAMK1, CSTA, PIGZ, ADCY5, PTPN6, KPNA5, HDAC1, EEF1AKMT2, LSM3, OPN3, CCNK, AIFM1, SIRT1, PPP2R1A, TRIM14, TYRO3, AKR1C3, CCL2, KCNE5, NOX5, BAX, TSC1, CCL3L3, FBXO2, BICD1, DST, MX2, TP53INP2, BCL2, CHKB, L1CAM, H4C9, ADAT2, MYH7, HMOX2, RPS21, TTC3, OC90, CYB5R1, ANK2, CYP11B2, APOA1, JDP2, HSD17B1, E2F7, ADAMTS3, SFPQ, CLCNKA, LAMA5, XPO1, LARP1, TRIP11, CLCN3, EDN1, PSMD10, ITPR2, SNX2, GJC2, SMC3, PSMD12, NEIL1, APOA2, DRD2, CROT, SOX6, RPS11, PSKH1, TH, CRTC1, NFE2L2, GLS, LIPF, PRKACB, PLPP2, PTPRZ1, HCLS1, TRPC6, FGF23, YWHAZ, HK2, SLC25A28, IFNA7, SEMA3G, VIL1, SLC26A6, RAB7A, VIPR2, UBE2C, TTN, IGF1, NECAP2, MBL2, BST1, ERBB3, PKD1, ATP6V0E2, CILK1, BBS4, B4GALT3, FGF18, HLA-B, AFM, MACIR, MYH14, NCF4, SLC4A7, EDN2, NSD1, PYDC1, FAF1, SELENOS, OPRD1, SLC36A1, PIK3CG, CHRM1, AUP1, KCNQ4, CD8B, POU5F1, ATF3, PPP1R9A, SOX4, RPL12, TREX1, AHCY, PDGFD, DCTD, ZC3H8, NCBP1, PNPLA3, CPM, USP33, EPB41, STX4, CAV3, LUM, KANK2, EXOSC10, RAPGEF2, RPS6KB1, EYA1, RMDN2, MAPK14, CLASP2, KANK1, TAF11, MYBL2, TEAD2, CTSC, TNIP2, SLC6A16, LAMTOR1, CAMK1D, DKK1, TIMM22, LTC4S, MSN, ADRA2B, UPF3B, PAK2, RYR1, ERBB4, SF3A2, TASP1, GOPC, RGS2, RBP4, GLIPR1L1, BUB3, ITM2C, CTNNA1, TNFRSF21, BCL11A, NEIL2, KCNJ9, RGCC, GABRB3, VEGFC, MMP3, SEMA5A, GFAP, TNFRSF11A, CNNM4, GRHPR, HTT, PFKFB4, NAA35, SPTA1, AANAT, HMGA2, PSMD6, IL7R, RTN2, PRKAA1, TIMM21, NOS3, DYNC1I2, SELENON, TAC1, BLM, ACER1, PRKAG1, ACTR2, CCR1, KDM1A, HDAC9, RNF10, PRKAR1B, TNC, DCX, G3BP1, TFAP4, WDR45B, APEX1, FOS, BASP1, SLC1A7, FOXN1, GDF10, ITGB3, PSMC3, NFKB2, AXL, CHD5, SRPK2, OXT, PLA2G15, LGALS3, CNOT3, ATF4, TRAF5, POLR2F, TF, RALB, MAPK1, STXBP5L, COX7A2, NDOR1, FUT5, AMPD2, NRAS, CHRNB3, ADA, ID2, ITSN2, SOCS3, EPHB2, ACE, PLA2G4D, H2BC11, MAPK8IP3, PRPF40A, PIWIL4, ANK3, GRIA2, MAPKAP1, NDUFA7, EPHB3, CNPY3, UTS2R, RPL30, GHRH, CSNK1G2, RNF40, GP1BA, GBA1, IRF7, TXNRD1, TNFSF18, ACTN1, PSMB6, GNAS, RNF187, NEU2, NSD3, POLR1D, C5, STX6, CALD1, DNAH14, SENP1, HERPUD1, TSPAN12, RAB11A, CLK1, PRDM14, MAP1B, FGF10, MOCS3, PCSK2, DPPA2, MPHOSPH10, GPM6B, ALDH6A1, FOXP3, APOC3, PDE6G, IFNA17, CASQ2, PTGES, EGFL6, PFN1, ECHS1, HES1, LRP1, TUBE1, CTSF, ATRX, PPP2CB, DSCAM, ARID1A, ISYNA1, PACS2, IL37, ADAM17, SLC6A15, SRPK1, HTRA1, CALM2, TNFAIP1, ERCC8, WWTR1, EXTL2, MYF5, NMNAT1, HLA-DQB1, IARS2, KGD4, GNG3, ZFPM1, HIF1A, ADAMTS17, SOCS2, FZD7, LRP6, NPC1L1, CACNA1A, KCNN4, CALCOCO1, JADE3, SLC2A5, ARID3A, CEP192, CLIC5, GCM1, RPL31, TRIB1, RAB7B, MACF1, CDKN2A, HBB, NPM1, MED7, LAMTOR3, MAP2K1, AKAP13, BMP2, WNT7B, PIAS2, NF1, AMPD3, MAD2L1, CXCL11, SASH1, FAM89B, NOS1, F2R, RAB1B, ABAT, RAC2, CXCL6, PEX7, ETF1, TRPV5, FOXH1, ANG, TSPY10, GLYAT, SCMH1, MAP2K7, TRIT1, CHRNA3, CYBA, CLTC, GRAP, CHMP2A, GABRR1, TBXT, MLX, MTA2, TIGIT, ACVR1, FFAR2, IL24, PDGFRB, TRIM16, PIP4K2C, HEYL, CD79B, HSPA5, CALU, PLCB3, SLC22A3, SEC11A, HTR2A, IL9R, LHX9, ALDH1A3, PFN3, GNPTAB, TTYH2, SNX13, ARG1, NCK1, SLC12A9, XBP1, MRPS2, H4C12, TYROBP, E2F4, PCBP4, USP9X, EVL, SEC22B, RPS6KA5, TERF2, TNF, NPSR1, RNASE10, P3H1, CLDN22, PARK7, SNX5, RXRA, RRP1B, HRAS, PCDHB3, DUOX1, SLC4A1, RPS27L, PTGIS, ADRA1D, RARRES2, IL2, FOXO1, PTF1A, GP5, RTF1, PSMB5, SH3PXD2A, U2AF2, RPS17, KLK4, EGFR, PMVK, IFNW1, PRKN, CLDN5, PIANP, RFC3, VAV1, RBBP8, CHGA, PLEKHO1, CBLC, IL17RC, NRP1, SDC2, WDR59, HTR2B, INSR, ODF1, PPARG, CHD7, SIRT4, PSMD5, BCL2L1, JSRP1, MECP2, NIPBL, CITED1, CREB3L4, PIK3R3, FMN1, SUN2, MRC2, TUBGCP4, H2AX, CARD18, NOTCH1, SLC5A2, ACTN4, AQP8, FGFR2, PTN, RAB3C, NCLN, CCDC61, TBP, EXOSC3, NLGN1, ESPL1, SPRY2, SOHLH2, RPS3A, CNTN2, HAPLN2, DHH, NRIP1, AQP6, VTI1B, E2F1, ST3GAL3, DHRS3, CD101, NXPH2, CREB1, UVRAG, TPGS1, ANK1, RAB8A, PLA2G4A, GATA3, ABCA2, PIGC, DLG2, LRP2, SLC26A7, TBL1X, SCN1B, MAPK8, RBBP5, POLRMT, NR2F2, RFC2, WWP2, GOLGA1, TBPL1, AHCTF1, ZBTB16, ADGRE3, TP53, ATRAID, LRRK1, PRKAB2, TGM5, SLC30A8, CNOT10, PSME1, CTHRC1, GLRA2, TPD52L1, OTULIN
Column: pone.0200003.s006.txt--Unnamed_84

Genes (1602): LSM2, GALNT2, ATP8A1, MAX, PTK2B, IFNA8, ACOX3, RNF169, ADIPOQ, ID3, IGF2BP2, MNAT1, ANXA7, ABRAXAS2, NRF1, STAR, RBFOX2, SRSF1, IFNG, CSPG4, USP39, ACE, GPR132, CENPO, RPS18, ITGB7, HPGD, PELI1, MAPK1, CCAR2, EPPIN, ITGA8, UQCRH, PFN2, FGF23, SERPINE3, AVPR1B, UBC, CD80, SLC7A7, CDKL5, TSSK4, MTRR, SELENOS, SLCO2B1, GTF3C3, PTPRJ, GBX1, RPS27A, KRTAP13-3, TLR8, PCP4, PLA2G2D, KCNQ5, GCNT2, WASHC2C, CHML, POLR1C, CHAT, AURKA, SLC25A11, ALDH5A1, GPIHBP1, ST6GALNAC2, NUP43, F2, ANAPC4, FGF19, AKAP9, EGF, AMN, MAGI2, CSF1, TERT, NOXO1, CUTA, SPRR2E, FASLG, PSMD6, LPL, DKK1, PRMT3, IGF2, MYOC, DGAT1, POMZP3, HPCA, STX4, HCN1, SLC17A6, SFRP2, SLC31A2, PCDHGB2, PRM2, PSMD5, COPG1, RPS19, RS1, HMGA2, VEGFA, SORL1, CNOT4, DYNC1I1, NOCT, PAX7, HOXA5, SIN3A, ECM1, KIF5A, PIK3R1, PTGER3, PINX1, ATR, FGD5, SLC11A1, LAMA5, SPTLC1, CD36, PDGFRB, DUSP10, F2R, CD274, ANGPT4, PSMC1, CDK7, CACNB3, CDC20, RAB3GAP1, EGFL7, DBNL, TSPO, NONO, ABCA1, SPA17, VPS18, SYT1, QPRT, NDUFA11, SKIL, PTK2, RORA, TP53BP2, TMED2, NDUFAF7, SLC37A4, FGFR4, EIF2S2, NPW, CACTIN, SMPD1, RALA, XIRP2, RBP1, SAA1, ALOXE3, EGLN1, PRLHR, MMP14, CER1, RPS9, RPS6KB1, NCSTN, HM13, MYL9, LXN, PSMA5, PTPRS, PPFIA3, GLI1, HTR4, PTPRT, CEBPB, BAX, DISP1, HK3, CPXM2, PLA2R1, GRK4, EFEMP1, IL23R, MSH3, MAP4K5, GAA, CDC42EP3, CD27, SCN4B, MCTP1, SYNJ2BP, RPS6KA3, LTV1, NOS2, CAV1, CBY1, CACNG6, ABITRAM, DYNC1LI1, POSTN, RTN3, LEF1, BCL2A1, UFD1, EPYC, IL1B, CALB2, KCNH5, S1PR2, CCR7, GDI1, FBXO22, CCDC39, TPI1, MMP9, UHRF2, QDPR, HMGCLL1, GPLD1, ROCK2, IFI6, MLXIPL, MAD2L2, PSME2, KAT2B, PPARA, MYO1C, RFX3, BLK, AP4S1, AMHR2, TIMM9, SAXO1, TBC1D12, ARHGAP11B, S100A9, CIB1, APEX1, PHOX2A, HOPX, THBS1, BBS9, TSPY8, SMO, ASIC2, RGCC, H2BC12, MFGE8, CTSL, CCL15, CCNH, OVOL2, CIMAP2, RPS21, THPO, BARHL1, FNBP1L, SNW1, ARID1A, ALDH1A2, CFL1, MAP1A, SOX9, ADAM9, PNPLA2, SRSF10, GABRB3, CPAP, SNRPF, TUBGCP4, C4BPB, SYT16, STAT3, PPARG, ADORA1, P3H2, FGFR2, SH2D2A, STXBP2, PYM1, TAS2R4, FAS, CLEC4M, NLRC3, NEDD4L, RYR2, NPM1, ZDHHC4, TNF, WDR45B, TDG, BLOC1S4, ST8SIA1, CD40, ITGA6, IL5, POLR2A, AIFM1, PPP1R9B, AQP4, NACC2, EPAS1, HDAC6, IHH, SMARCA4, IRX2, VTN, DTX1, RABGEF1, POLR2J, CUL1, MAP2K1, ATP1A1, CRYM, TMEM178A, BPHL, KPNA4, HOXA6, LTB4R, EP300, SCN3B, JAK1, APOE, HIPK1, AKR1C4, RPS6KA5, HLA-DRB5, PRIM1, KDELR3, SLC4A10, SNRPB, FABP1, EIF2B4, KIRREL3, TCF7, TPH1, POLR2K, ZFP36L2, SP1, FRG1, FMO2, CCL21, CYP26B1, POFUT3, XIAP, PIGR, F11R, KCNB1, PSMD3, ECSIT, RASGRP1, CD34, H4C2, USP25, ASIC5, ATP6V0E2, VAMP3, GJA1, TBX2, TTC1, CACNA1B, NES, NOG, CLCN4, PTGS2, CHGA, CYLD, IFNA6, STX1A, MDFI, RPLP0, DAPK2, MRPL49, MYO1G, FRMPD2, ATP2B2, DDO, RB1, ZFAT, STRN, SPARC, COX18, ETFDH, GYS2, FBL, FOSL1, PLEKHG3, TYR, UBE2D2, GPD1L, HLA-DRB4, ITGB6, RNF151, TLR2, FOXB1, NFIB, STX1B, SGCA, POU4F1, CAMK2G, IFT54, COA6, SCNN1G, ITGB3BP, NR3C1, FPR1, SLC8A2, ITGAM, JPH1, PARD6B, PGGT1B, POMC, ALG5, ZWINT, VLDLR, CDK3, RYR3, EXD1, PHF13, DHRS4, NEFH, NLK, ARHGEF7, ATP5PD, KCNJ18, NDC80, MAS1, CBARP, PPP1CB, PSMC4, MEN1, IMPA1, CPS1, AGR2, RAP1B, REST, TP73, ARHGEF1, H4C6, NCAPG, G6PC1, ARNT, PRSS1, MAPK11, DHX15, AKT1S1, ERO1B, CPSF2, SEC16B, GRAP2, TAOK3, CD226, SPINK13, ULK2, CLDN10, FMOD, GCK, GRB2, PIK3R2, STAT5B, KDM1A, ADGRB1, SLC30A8, CHRNB3, NLRP12, PPP2R2A, PTPRO, TIPARP, WNT1, CDC14B, TNFRSF11A, AGT, ADAMTS8, OR51M1, GPR88, ELAVL4, HAPLN4, OR10S1, FABP4, SIPA1L1, SYT10, SRMS, ABRA, NRGN, AURKB, PLEK2, NFKBIA, CYP11B1, ATP13A4, KLRK1, DHFR, GXYLT1, SYBU, SOD1, POR, OR6C75, WWOX, TBL1XR1, HDAC4, DUSP15, ITPK1, PRKDC, GINS2, KARS1, SFRP1, WNT9A, TK1, DCT, MSTN, JAK2, LFNG, GSN, ASIP, MRPS16, SNAI1, ONECUT1, OGT, STAP1, NDUFA10, MYL1, RAD51, KCNA4, PCDH15, SETD4, INSL6, TCF4, PRICKLE1, PROCR, POLR3C, MAP2K3, SYT2, FGF1, TMEM39A, ITPR3, NR2F2, TRPM2, DDR2, POU3F1, DPM2, TCTN1, RPL10, MAGEA3, NLGN3, APP, ATP5PF, PIK3CG, ZDHHC2, RPAP2, KCNMA1, SUPT6H, MYC, INPPL1, ENTPD4, HSPD1, MAPK14, ZNF502, UBB, BMP4, FKBP14, PRKACG, BBC3, ALAD, PIP4K2C, C1QTNF3, DUS1L, AIF1, VPS37B, ASCL2, SRC, SYCP2, ARNT2, SLC16A1, SLC38A7, SPHK1, FBXO27, SLC6A19, TRPV4, GNPNAT1, CCL3, FGFR3, IPO5, E2F7, FOXP2, TGFB3, OAS2, PLA2G5, OSR1, UBE2B, SETD2, RPL8, ATP6V1B2, EDA2R, SLC5A6, SNX14, MED30, C2CD4D, CTC1, SLU7, BRF1, MAOB, HAS3, XPC, SDC2, SYT3, AP2M1, ACOT7, POLR3GL, ARFIP1, KMT5C, E2F1, SLIT2, ELF1, FRMPD4, DMAP1, APOD, ATP2A3, BLOC1S2, MAN1A2, H3C1, CSNK2A1, FBXW11, ATP8B3, TCF7L2, CFP, ISL1, HLA-DRB1, RACK1, ABCC4, FBXL4, LGR4, POU2F1, MYO18A, ZNF513, CLU, IFIT1, SRF, OGG1, PAFAH1B2, CTNNBIP1, ABCF2, HERPUD1, IFNL3, FBXW7, GBA1, MAP3K11, RAMP3, PIH1D1, CENPW, IL10, NEDD1, BMP5, TP53, IRS1, EOMES, AP2B1, JUNB, COL7A1, MYH14, ARPC5, NAGLU, DMPK, TMSB4Y, SLC15A1, CITED4, AXL, PLLP, GRIA2, CPM, H2BC11, MDM4, KCNAB3, HSPG2, ACHE, HIP1, RIDA, SBF2, NDST3, ACTB, LIN7B, CDK5RAP2, JCHAIN, WWP2, SERPING1, TGFBR3, CENPB, PEX6, CHSY1, APOM, SNCA, MYL3, CCL5, TICAM1, FRMD4B, SCFD1, TLN2, ACTN1, CACNA1H, SLC22A12, PHB2, DOC2A, IGF1, GNA15, SLC16A13, SERPINB2, NOLC1, DMRT2, CARD9, HSPA4, EPHA7, ONECUT2, TACSTD2, PSMD4, RAB1B, SLC7A2, CEP55, PHKG1, GAL3ST2, PCSK4, IL13, FLG, CLASP1, ATP6AP1, PTPN6, IL3, AKT1, PIP4K2A, PROM1, TRPC1, IQCB1, PFKM, H3-3B, TGFB1, POLR2D, OR8B2, WNT6, RPP30, CA2, DLD, TBATA, DZIP1, HSD17B4, CCL19, ACAP2, HCN4, ADAM7, KANK2, CRP, PARP3, LRP5, WNT10B, KCTD13, PAXIP1, INSL3, PCDH11X, KIF3C, WDR43, EHMT1, PREX1, BMPR2, PRKACA, CCNE1, ASL, OPRK1, ATF4, MRPS15, SLC6A8, HCN2, TBX4, BTC, CCL25, JAG1, PIF1, SYNDIG1, RPL4, PER2, SYNJ1, MDK, DACT3, SIX1, PKD2, PSMA6, CDK13, OR10J1, SIRT4, MBD1, CCK, DNAJB2, LRRC4, ERCC1, H2BC18, FGF12, H1-2, KAT6B, DNAJB8, NCAPH, GNAT1, SLC9A1, NHP2, CARD11, RPL18A, CLDN5, PDE3A, DHX37, TIAM1, IFNL2, CNIH1, ENY2, TPD52, UGT2B7, NT5E, TYW3, TOMM7, ACVR2A, CATSPER1, IRF3, SPTBN4, NUP205, ATF1, MYF6, ANAPC1, CDS1, RAB1A, OTUD4, MC4R, NXF2B, KLHL20, H4C11, TAF4, AGTR2, ALS2, TRMT10C, PARD6A, HRAS, KL, WASHC1, HMGB1, NR1H4, FLT4, PDIA2, ATP8A2, VPS41, IL12B, DVL1, HOXD13, TYRO3, SNX17, YWHAH, RPA2, LCE1C, RPL21, GUCY2F, SRGAP2C, AHR, NANOS1, SUMO3, AKT2, A2M, TNFRSF10B, PIWIL2, ABAT, NKAP, CDK5R1, AGK, ZC3H12B, CD99, DNMT3B, NLGN1, SRR, PLOD3, PHOSPHO1, NEU1, NLE1, MTCH1, SGSM3, FHIT, GRIK2, CACNA2D1, GRIN2C, GIGYF2, NIPA1, ELK1, PCSK6, POLR2I, LOXHD1, ATP5F1D, IL31RA, SPI1, ZEB1, MDH2, ZP3, PSEN1, APPBP2, ARL4D, SERGEF, MAPT, PSMD9, CAD, IL21, CHMP4C, SERPINC1, BRAF, CRYZ, KCNC1, FSTL3, HDAC5, ADCYAP1, OGN, PAX5, SPC25, HGD, RNASE2, STAT5A, CHRNA5, TOP2B, IL26, HOXA1, CD300A, MARK2, DNAAF2, TGFBR2, PSMD12, CHMP2B, EXOC1, CRMP1, MRPL44, PRELP, OPHN1, ATP11A, CDO1, RPL27A, OAT, NR1H3, STAM2, CDKN1A, GJD2, PRKAR2A, ARHGEF9, SACM1L, CHUK, UBA52, WFIKKN1, HCAR2, ADCY3, UNC13A, GNGT1, RPS4X, ZEB2, NFATC4, SMYD3, PCK1, ACAN, C3AR1, POLR2L, NPHP1, RPRD1A, MAFG, AXIN1, ITGB1, YAP1, CLN3, CXCL10, ATP5MGL, KLHL26, NOP56, KLHL1, ATP6V0A2, RPL38, ACIN1, IFNA16, UGT2B4, EMD, RAC2, RYK, CABP1, PROX1, GNAT2, DHODH, ITGA2, ATP5F1A, CDX4, MSH2, SCIN, SHROOM1, CCN2, SYNCRIP, ARX, KIF2B, APOF, OXT, DSG1, POP5, SLC38A3, FGF16, MLST8, PPP3CA, LHX5, ADIPOR2, VAMP2, EIF2B1, LTC4S, HNF1B, EIF4A1, RPL12, PIGC, XBP1, NAA10, ATP5MC3, TAS2R16, SAXO6, PDCD6IP, CARMIL2, HPRT1, HTR2B, PPP1R16B, GNA13, HLA-C, VAMP8, RARB, RORC, TTC21A, ATOH8, ANXA2, ECE2, IFNA14, KCNS3, NDFIP2, DDX39B, PIK3CA, ABCA6, TMEM150A, NUP37, IRF5, FOLR1, FSCN1, YEATS4, KCNE1, CCSAP, RAPGEF3, FBH1, CDH24, ZP4, PRMT8, BIN1, IRAK3, GDNF, TADA3, FABP3, ESCO2, CITED1, SOX4, CNR2, KCP, MAPKAPK3, PGR, CBLB, F5, UCK2, CYBA, ADCK5, ATP2A1, TNIK, EEA1, GOT1L1, RPL3L, SERPINH1, POLR3D, KCNMB1, SLC9A7, ANPEP, COPZ2, DHX36, HNRNPK, IFIT3, CCAR1, EMC9, KAT5, GUCY1A2, AGO1, HSP90AB1, CTNNB1, FHL1, SHC1, SPRED1, PHF19, RXRB, STUB1, F2RL1, HES5, BCL11B, MUCL3, TIMM10B, MRPL28, ASIC1, CDK14, ATP8B4, SMG1, ZC3H12A, IL36RN, MB, DYNC1LI2, LLGL1, KASH5, PRXL2B, SLC5A12, ADAM15, BAAT, FCN3, CHRNA10, SOX11, MYOG, GADD45B, GAL3ST3, XDH, TNFSF13B, DLX2, RPL30, INA, COX15, RUFY1, FGFBP1, TOR1A, DEFB136, PFKP, ZNF207, VEGFD, NCR3, GRIK1, SCRIB, EFNB1, KCNC2, ARL13B, BMP7, RGS14, PKN1, TPCN1, LRMDA, MRE11, HOXC9, PLK2, MAPK12, BMX, CHMP4B, DYRK1B, HDC, ANAPC2, CUL2, ORAI1, MMP10, RHD, ELAC2, GSK3B, RPL26, SH2B2, ACAA2, ADGRL1, HNF4A, THBS2, ZFYVE28, LIMD1, TMED7, P3H1, OR4F6, C1QL4, VPS39, ZNF461, SMARCD3, P4HA2, CFAP126, ART1, MIEF2, FAT4, VDR, GABRR1, KCNJ2, CAV2, MMP3, GCLM, RPL32, ADSL, PLXNA3, NCOA1, MAPK3, GAR1, BBS4, GRK5, SPAG8, FBXO7, ABCC8, ZC3H8, RNF207, SCN2A, PCBD1, FGF2, TFG, PTEN, TLR10, EDN1, SSBP1, RBM17, ACADS, SECISBP2, AP3B1, RPL24, CAPG, MBD3, SSB, IKBKB, CACNA1A, ALG9, CACNA2D2, TIMM21, COQ9, WNK4, TPR, HDAC7, RAC1, PHRF1, ETS1, OGFOD1, PPP6R1, NGF, PRDX4, IFNA10, KCNB2, B4GALT5, KIF16B, LEP, RPS6KA4, WDR1, HLA-G, CDH2, TCEA1, TSLIG3B, GLT8D1, AFP, PUM3, PRPS1, MCF2, CLEC7A, MDC1, ALKBH4, CD1E, PGAM2, PLK1, CRACR2B, CCL2, PRSS36, VAV2, NCAN, CSRP1, ORC3, H3-3A, SHH, GATA1, HDAC3, PALS1, ABL2, CDC25B, ANKRD13C, RPL31, SUMO1, TNFSF11, KDR, HELZ2, ADAM17, NIPBL, KLK3, NOTUM, RARA, CKAP2, GABRB2, CENPN, MTRF1L, DERL1, ERBIN, NSFL1C, TRIM50, C4B, MIS18BP1, CCL18, HOXA2, C1GALT1, FCGR3A, CYP4F8, WDR62, NEURL1, TNFRSF18, ZNF443, OR10G8, MMP13, NDUFB8, ADAM20, ITK, NHERF1, CDC45, ERH, HRK, CDC27, MYL2, HSPB1, DLG5, EIF4A3, ADD1, DPY19L2, THRA, PTK7, GLS, HBEGF, CACNA1D, TRDN, IQGAP2, CACNG5, PLCE1, MCL1, KCNJ3, SLC16A9, HAL, DDX25, DEGS1, CHRNB4, GPR158, SLC8A1, SEMA4F, CDK5RAP1, NPAS2, SEC24B, PCNT, KDELR2, CDK5, INHBB, GREM1, NUP93, USP49, CCL20, XAB2, MED1, NR2E3, ARPC1A, UGT1A1, IFNA7, STK11, RELA, PLD2, TRIM2, GNAQ, FGA, PICK1, CTNNA2, NR4A3, MAPK7, TRPM4, GPER1, TAF10, NTRK3, HSP90AA1, COP1, ERBB2, PTCH2, AP1S2, TFAP2C, P2RX4, EIF5A, GALNT4, NTN1, TPM1, NPB, UNG, ITGB5, STRADA, PRKCA, HAMP, TNFAIP3, DUSP19, NPFF, CFTR, INPP5D, MPC2, SOAT1, FBN2, SENP6, DGKI, ARHGEF19, DDHD2, KDM4A, MITF, TAF9, PPP2R5C, PSME1, DNAJC5, GADD45A, APOA1, PMEL, PDE6B, ZNF350, PAK4, DMTN, CLEC6A, AXIN2, BARD1, TTK, LPAR1, TUSC1, HK2, SV2A, DHX30, SLC6A12, TIRAP, CHPF2, MCEE, SLC17A2, BIRC2, PRMT2, SLC8B1, C4BPA, NGFR, DUSP9, ENPP1, SLC16A3, OR5AR1, PAX6, MAP10, IRX5, ZNF25, FERMT3, ALDH7A1, PDGFC, RRM2B, RPS17, NFKB1, DKC1, SCT, ZNF639, KCNA5, SLC37A3, PPP1CA, EIF3I, EPHB1, HLA-B, CORO1C, CD207, MALT1, CACNA1E, CD4, CAV3, CREB1, PTPRQ, KCNS2, YWHAE, ACVR1B, PIGV, ATP5PO, RRS1, GRIK3, PIK3R3, CCKBR, EIF2AK3, DNM2, TBXAS1, SHANK3, PAX8, RAD52, PLA2G3, PADI2, CAPZA3, CCDC40, ARHGEF26, SLC25A23, MRPL10, CACNB1, RAPGEF2, APC, TPD52L1, ATP1A3, ADRB2, SYK, SSH3, SLITRK5, RIOK1, MBNL1, CASP9, GLUL, ZBTB1, DHX8, PSMB3, GANC, CYP4A11, ST3GAL6, SCRG1, ARPC2, NTSR1, TREM2, WRN, SOSTDC1, PEAK1, DNM1, AKAP8, DUSP14, BCL11A, CFAP46, KATNA1, SPTBN1, BMP10, CD163L1, PDE2A, PSMB6, PARP10, PTPN3, CTH, CEMIP, CHRNA7, CAPN3, SNAP47, P2RX7, PRSS21, MYH9, LILRB2, GRIN1, POU2F2, MIPEP, ADRA2A, SEMA3C, SVIP, SLF2, RNF114, CREB3L4, LCAT, CETN2, USP1, BET1, CYP27A1, UBE2N, EGFR, CHFR, PIGM, GYG1, PUM1, DLC1, KIF27, SCD, SEMA3E, ZNF296, SNAP29, ACVR2B, PBLD, SLC22A4, ALDOC, AK4, PSMD13, IMMT, KRTAP10-7, ENDOV, GATA6, PDE7A, HMOX1, PCDHGC5, KCNH7, CHEK2, VPS4B, SLC40A1, H2AX, BATF, BCL2, PSAT1, TFR2, LMNA, AKR1B1, TGFB2, RPL28, GALNTL6, IFNLR1, SYN2, GBA3, GALP, CNOT6L, TACR1, ANP32E, GCN1, VSIR, CCND1, GOT1, RUNX1, APLP1, SDC3, PRKCD, CHD5, GLI3, HTR2A, DDX47, TWIST1, PSMA4, ERI1, DEDD2, ESRRB, LENG9, SLC35F6, ARRB2, SLC30A5, OR2L8, MCM4, IL6ST, RPS6KB2, IL6, SGPL1, FCGRT, UNCX
Column: pone.0200003.s006.txt--Unnamed_85

Paper: PMC6049916 (part 29 of 145)
